Paper: PMC7789008
Gene lists read by software from the paper's tables and supplementary files (Rummagene). Names were converted to human gene symbols, whatever the organism studied; row order is not kept.

Column: 13023_2020_Article_1652.nxml--Gene_s_implicated
Caption: syndromic (associated with morphological, developmental abnormalities, etc.). Isolated primary lymphedema is most often sporadic [**1**]  Genes implicated in isolated and syndromic lymphedema formsFLT4/VEGFR3VEGFCGJC2–PTPN11SOS1RASA1FOXC2METHGFGATA215qKIF11CCBE1FAT4PIEZO1GJA1PTPN14IKBKG/NEMOSOX18
Genes (11): CCBE1, FAT4, FOXC2, GJA1, GJC2, KIF11, PIEZO1, PTPN14, RASA1, SOX18, VEGFC
